Paper: PMC6450170
Gene lists read by software from the paper's tables and supplementary files (Rummagene). Names were converted to human gene symbols, whatever the organism studied; row order is not kept.

Column: fimmu-10-00640.nxml--Gene_symbol
Caption: BLAT search (http://genome.ucsc.edu/cgi-bin/hgBlat). Amplicons were designed to be < 150 bp in most cases (**Table 1**)  Quantifying gene expressionCCR2*IFI30OAS1OAS2STAT1*TNFAIP3ERBB3FGFR2
Genes (6): ERBB3 FGFR2 IFI30 OAS1 OAS2 TNFAIP3
